Paper: PMC7498599 (part 6 of 24)
Source: Rummagene, which extracts columns of genes from supplementary tables. Genes are given as human symbols even where the study used another organism, and not in the table's order.

Column: 41467_2020_18508_MOESM11_ESM.xlsx-2cell_KLF-Unnamed_1
Caption: they translocate into the nucleus at the early 1-cell stage in mice39 and the 4-to-**8**  Supplementary Data 8
Genes (1788): AADACL4, AAMP, AARSD1, AASDHPPT, ABCA5, ABCA7, ABCD4, ABCF1, ABHD11, ABHD17B, ABHD18, ABHD2, ABHD8, ABITRAM, ABRAXAS1, ACADSB, ACAP2, ACAT2, ACBD3, ACBD6, ACBD7, ACIN1, ACOT7, ACSL1, ACSS2, ACTL6A, ACTR1B, ACTR3, ACVR2A, ACYP2, ADAMTS17, ADGRA3, ADGRG6, ADK, ADNP2, ADPRM, ADRB2, ADSS2, AEBP2, AFF1, AFG1L, AFG2B, AGBL3, AGGF1, AGPAT5, AGRN, AHCYL2, AK3, AK6, AKAP1, AKAP11, AKIRIN1, AKR1B1, AKTIP, ALAD, ALDH16A1, ALDH1A2, ALDH2, ALDH9A1, ALG5, ALKBH6, AMACR, AMIGO2, AMMECR1L, AMPD2, ANKMY1, ANKRA2, ANKRD11, ANKRD13C, ANKRD27, ANKRD33, ANKRD50, ANP32B, ANTXR1, ANXA4, AP1AR, AP1B1, AP1S1, AP1S3, AP2A1, AP3D1, AP3M1, AP5M1, AP5S1, APBA1, APEH, APH1A, APH1B, API5, APIP, APLP2, APOO, ARF3, ARF4, ARF6, ARG2, ARHGAP26, ARHGEF10, ARID4A, ARID4B, ARL4A, ARL6, ARL6IP1, ARL6IP6, ARMC5, ARMC9, ARSB, ARSK, ASAH1, ASB1, ASCC2, ASF1B, ASNS, ASPM, ASPRV1, ATAD1, ATAD2B, ATG10, ATG13, ATL3, ATOH7, ATOSA, ATP10D, ATP5F1C, ATP5IF1, ATP6V0D1, ATP6V1B2, ATP6V1E1, ATXN7, AUH, AVPI1, AZI2, B3GALT9, BABAM2, BAG2, BAG4, BAMBI, BAZ1B, BBS10, BBS4, BCAS3, BCKDHA, BCL2L13, BCLAF1, BDNF, BET1, BEX3, BHLHE40, BICC1, BICDL1, BIRC6, BLMH, BLOC1S4, BLZF1, BMAL1, BMP6, BNIP3L, BORCS5, BPHL, BRAF, BRAT1, BRCA1, BRD10, BRD7, BRIP1, BRPF1, BSDC1, BST1, BTBD10, BTF3L4, BUB1, BYSL, C1GALT1, C1QBP, C1QL1, C1QL2, C2CD3, C6orf132, C8G, CA2, CA5B, CACNA1G, CACNA2D3, CACNG3, CACTIN, CADPS, CALCOCO2, CALCR, CAMK2A, CANX, CAP1, CAPRIN2, CAPZA2, CARMIL1, CARTPT, CASR, CAVIN2, CBLB, CBLN4, CBX5, CBX8, CCAR2, CCDC107, CCDC134, CCDC146, CCDC159, CCDC28A, CCDC32, CCDC34, CCDC61, CCDC63, CCDC71L, CCDC82, CCDC83, CCM2, CCN3, CCNA1, CCNA2, CCNE2, CCNG1, CCNH, CCNT2, CCNYL1, CCP110, CCSER2, CCT2, CD2AP, CD46, CD47, CD55, CD58, CDC14A, CDC14B, CDC20B, CDC23, CDC26, CDC37, CDC42SE2, CDC6, CDCA7L, CDCP1, CDIP1, CDK13, CDK5RAP3, CDK9, CDKL5, CDKN2AIP, CDNF, CDO1, CDPF1, CDS1, CDV3, CELF1, CELF6, CENPF, CENPN, CENPQ, CENPU, CEP126, CEP19, CEP55, CEP95, CEPT1, CETN2, CETN3, CFAP161, CFAP184, CFAP20, CFAP300, CFAP69, CFL1, CGRRF1, CHCHD4, CHD8, CHMP3, CHP1, CHPF, CHTOP, CIB1, CIP2A, CIST1, CITED4, CKAP2, CKS2, CLDN1, CLDN6, CLDND1, CLIP4, CLK4, CLOCK, CLP1, CLPX, CLSPN, CMC2, CMYA5, CNNM2, CNOT10, CNOT11, CNOT3, CNOT4, CNOT6, CNOT6L, CNOT7, CNPY1, CNTLN, CNTN3, CNTRL, CNTROB, COA1, COA4, COA5, COA7, COBLL1, COG2, COL4A3, COPG2, COQ10B, COQ6, CORO1C, COX7A2, COX8A, CPD, CPEB4, CRBN, CREBRF, CREBZF, CRELD1, CROT, CRY1, CRYBG1, CSE1L, CSNK1G2, CSNK1G3, CTCFL, CTNNA1, CTR9, CTTNBP2NL, CTU2, CUL3, CWC15, CXCL3, CYB5A, CYBRD1, CYCS, CYLD, CYP11B1, CYP20A1, CYP2U1, CYP46A1, CYP7B1, DACT1, DAPK3, DBF4, DBN1, DCAF1, DCAF11, DCAF15, DCAF17, DCAF4, DCAF7, DCAKD, DCBLD1, DCP2, DCUN1D4, DCUN1D5, DDHD2, DDOST, DDX5, DDX50, DENND1B, DEPTOR, DERA, DERL1, DESI1, DESI2, DEXI, DGKI, DHFR, DHRS11, DHX38, DIRAS2, DIS3, DIS3L, DISP1, DLC1, DLD, DMAC2, DMAC2L, DMC1, DMRTC2, DMTN, DMWD, DNAH9, DNAI4, DNAJB11, DNAJC10, DNAJC28, DNAJC3, DNAJC5, DNAJC6, DNAL4, DNM3, DOCK4, DOCK7, DOP1A, DPH3, DPM1, DRAM2, DRC3, DSC1, DSTN, DUOX1, DUOXA1, DUSP10, DUSP14, DUSP23, DUSP6, DYNC2I1, DYNLL1, DYNLT2B, DYNLT3, DYRK3, DZANK1, DZIP1L, E2F3, E2F8, EBAG9, EBF1, ECD, EDARADD, EDEM3, EDNRA, EEA1, EED, EEF1A1, EEF1B2, EEF1E1, EFCAB11, EFCAB6, EFNA5, EFNB2, EFR3B, EFS, EHBP1, EI24, EIF1AX, EIF2A, EIF2AK1, EIF2AK4, EIF3A, EIF3J, EIF3M, EIF4A2, EIF4B, EIF4EBP1, EIF4EBP2, ELAVL1, ELF2, ELK3, ELMO2, ELOVL2, ELP1, EMC2, ENOPH1, EPB41, EPB41L5, EPC1, EPHA1, EPHA7, EPM2AIP1, ERC2, ERCC8, ERGIC2, ERI1, ERICH5, ERO1B, ERRFI1, ESF1, ESRRA, ETAA1, ETF1, ETFRF1, ETNK1, ETV1, ETV5, EVI5L, EXO5, EXOC1, EXOC5, EXOC6B, EXOG, EXOSC5, EXOSC8, F8, FABP12, FADS3, FAHD2A, FAM114A2, FAM117A, FAM135A, FAM149B1, FAM161B, FAM169A, FAM171B, FAM174A, FAM174C, FAM177A1, FAM184A, FAM185A, FAM204A, FAM20B, FAM241A, FAM3C, FAM89A, FANCB, FANCM, FANK1, FAR1, FASN, FAT1, FBXL12, FBXL2, FBXL20, FBXL4, FBXO15, FBXO25, FBXO28, FBXO30, FBXO31, FBXO32, FBXO34, FBXO43, FBXO45, FBXW11, FBXW2, FBXW5, FCHSD2, FER, FEZ1, FGF12, FGF22, FGGY, FH, FHIP1A, FHIP1B, FHIP2A, FIGN, FIS1, FKBP15, FKBP3, FLVCR1, FLYWCH1, FMN2, FMR1NB, FN1, FNBP1L, FNIP1, FNTB, FOXB1, FOXO6, FOXRED1, FPGT, FRMD5, FSD1L, FSTL4, FTO, FUCA1, FUNDC2, FXR2, FYTTD1, FZD7, FZR1, G3BP1, GAK, GANAB, GAR1, GARIN1B, GART, GAS2L3, GATAD2A, GCA, GCLM, GDAP1, GDPD5, GDPGP1, GEMIN5, GEN1, GGNBP2, GGPS1, GHRHR, GIGYF2, GIN1, GINM1, GKAP1, GLCE, GLDC, GLIS1, GLMN, GLRX2, GLRX5, GLS, GLS2, GLTP, GMPR2, GMPS, GNG4, GNL2, GNPNAT1, GNPTAB, GNS, GOLGA5, GOLIM4, GON7, GOT1, GPATCH11, GPATCH2, GPR158, GPR173, GPRC5C, GPX4, GRAMD1B, GRB14, GRHL1, GRIA2, GRIK1, GRK6, GSS, GSTK1, GTF2A1, GTF2E2, GTPBP1, GTPBP6, GZMB, H2AZ2, H3-3A, HACE1, HACL2, HADH, HARBI1, HBP1, HBS1L, HCCS, HDAC1, HDAC2, HDGFL1, HEATR5B, HECTD1, HENMT1, HERC2, HERPUD2, HEY2, HGH1, HIC1, HINT2, HLF, HLX, HMGA2, HMGB2, HMGCL, HMGCS1, HMOX2, HNRNPA0, HNRNPA1, HNRNPA3, HNRNPDL, HNRNPF, HNRNPH3, HNRNPK, HNRNPL, HNRNPLL, HOOK1, HOOK2, HOXB13, HOXD8, HPCAL4, HPS3, HS3ST3B1, HSD17B12, HSD17B14, HSF2, HSF2BP, HSPA1A, HSPA1L, HSPA2, HSPA8, HTATIP2, IBA57, ID1, IDH3A, IFT25, IFT38, IFT57, IGF1R, IGF2BP1, IKZF5, IL15, IL17RB, IL21R, IL36R, IL6ST, ILRUN, INA, ING1, ING3, INPP1, INSIG1, INSM2, INTS13, INTS14, INTS3, INTS6, IPO11, IPO5, IPO7, IQCE, IQUB, IRAK2, IRX5, IRX6, ISCA1, ISG20L2, ITFG2, ITGAV, ITPRID2, IZUMO4, JAG1, JAK2, JAKMIP2, JARID2, JKAMP, JMJD1C, JPT2, JRKL, JUN, KANSL1, KANSL1L, KANSL2, KAT6B, KATNBL1, KCMF1, KCNA6, KCNC3, KCNG3, KCNH5, KCNIP4, KCNK1, KCNK2, KCNK5, KCNMB3, KCNN2, KCNT2, KCTD21, KCTD6, KCTD8, KDF1, KDM5A, KGD4, KHDRBS2, KHSRP, KIAA1671, KIDINS220, KIF18A, KIF18B, KIF20B, KIF2B, KIF5A, KIF5C, KIF6, KIFAP3, KIN, KIT, KLF16, KLHL12, KLHL2, KLHL23, KLHL42, KLHL8, KLRG2, KMT5A, KMT5C, KPNA2, KPNA3, KPNA5, KRTCAP3, L2HGDH, L3HYPDH, LANCL2, LAPTM4A, LCA5, LDAF1, LEMD3, LEO1, LGR4, LHFPL5, LIMK2, LINGO1, LIPA, LIPI, LIPT1, LMAN1, LMBR1L, LMBRD1, LMCD1, LNP1, LNX2, LPAR2, LRATD1, LRATD2, LRBA, LRFN2, LRIF1, LRP6, LRRC28, LRRC40, LRRC42, LRRIQ3, LSM1, LSM11, LSM3, LTN1, LUC7L3, LY6G6D, LYAR, LYPD4, LZTFL1, MACO1, MAD1L1, MAD2L1, MAF1, MAFG, MAGI3, MAK, MAP2K1, MAP3K13, MAP3K21, MAP3K3, MAP3K7, MAP3K9, MAP6, MAPK6, MAPK8, MAPK9, MAPKAP1, MAPRE1, MAPRE2, MARCHF3, MARCHF6, MARCHF7, MAST3, MASTL, MAT2A, MBD1, MBD2, MBTPS2, MCCC1, MCEE, MCL1, MCM6, MCPH1, MCTP2, MECR, MED1, MED13L, MED20, MED26, MED30, MEGF9, MEIOB, MEN1, MEPCE, MERTK, METAP2, METTL13, METTL14, METTL15, METTL22, METTL25B, METTL8, MEX3B, MFSD8, MGME1, MGST3, MIB1, MICU3, MIER1, MIIP, MINDY2, MINDY3, MKLN1, MLLT11, MLYCD, MMAB, MME, MMS22L, MOB1A, MOB3B, MOB4, MOCS3, MOG, MON2, MORC3, MORN2, MOSMO, MOSPD1, MOSPD2, MOV10L1, MPHOSPH10, MPHOSPH6, MPHOSPH9, MPZL2, MROH1, MRPL13, MRPL34, MRPL39, MRPL4, MRPL41, MRPS17, MRPS21, MRPS24, MRPS26, MRPS6, MRPS9, MSANTD4, MSH6, MSRB1, MSTO1, MTA3, MTBP, MTFR1, MTFR1L, MTFR2, MTHFD2L, MTMR3, MTMR9, MTOR, MTPN, MTRES1, MTRF1L, MUL1, MUS81, MUTYH, MVK, MXD1, MYADM, MYBL1, MYH10, MYH9, MYLIP, MYO10, MYO1D, MYRIP, MZF1, N4BP2L2, NAA35, NABP1, NABP2, NADK2, NAF1, NANOG, NANP, NASP, NBEA, NBR1, NCAPG, NCBP1, NCBP3, NCDN, NCKAP1, NDUFA11, NDUFAF2, NDUFAF4, NDUFAF5, NDUFAF6, NDUFB2, NDUFS1, NDUFS5, NDUFV3, NECAP1, NEDD8, NEK1, NEK2, NEK7, NEK9, NELFE, NEMP1, NEO1, NETO2, NFATC2IP, NFE2, NFS1, NFYA, NHLRC1, NHSL3, NIFK, NIPAL1, NIPBL, NKAP, NKIRAS1, NMBR, NME7, NOLC1, NOTCH2, NOVA1, NOVA2, NOX4, NOXRED1, NPAT, NPM1, NPNT, NPTN, NQO2, NR0B1, NR6A1, NRBP1, NRDC, NRGN, NSDHL, NSMCE4A, NSUN6, NT5DC1, NTAQ1, NTNG1, NUCKS1, NUDC, NUDT15, NUDT16, NUDT3, NUFIP2, NUP107, NUP205, NUP43, NUP58, NUP98, NXT1, OARD1, OBI1, ODR4, OFD1, OGDH, OGG1, OLFML2B, OLIG1, ORC2, ORC4, ORC5, ORMDL1, ORMDL2, OSBP, OSBPL10, OSBPL11, OSBPL9, OSMR, OTUD1, OTULINL, OXCT1, P3H1, P4HA1, PAAF1, PACRG, PADI2, PAICS, PAIP1, PAIP2, PAIP2B, PAK1, PAK1IP1, PAK3, PANK2, PAPOLA, PAPOLG, PAPSS1, PAQR3, PARD6B, PARN, PAWR, PAX5, PBX3, PC, PCBP2, PCCA, PCF11, PCGF1, PCMT1, PCNA, PCNP, PCNT, PCNX2, PCSK2, PDCD10, PDCD6, PDE4A, PDHA1, PDHB, PDHX, PDIK1L, PDK3, PDLIM5, PDP1, PDS5A, PELI1, PELI2, PENK, PER1, PET117, PEX5, PGAM1, PGAP1, PGAP2, PGAP3, PGBD2, PGM2, PGM3, PHC3, PHF21A, PHF6, PHKA2, PHLDA1, PHTF2, PHYH, PIAS2, PIBF1, PICALM, PIGB, PIGM, PIGN, PIH1D1, PIK3AP1, PIN1, PIP5K1C, PITPNB, PITX3, PIWIL4, PJVK, PKN2, PLEKHA1, PLEKHF2, PLEKHJ1, PLPP1, PM20D1, PM20D2, PMF1, PMS1, PNKD, PNMA1, PNPLA4, PNPLA7, POLA1, POLB, POLD1, POLD2, POLE3, POLI, POLR1D, POLR2D, POLR3E, POLR3F, POLR3H, POMT2, POR, POU3F2, PPARD, PPAT, PPHLN1, PPIA, PPIE, PPIP5K2, PPM1E, PPME1, PPP1R10, PPP1R16B, PPP1R3B, PPP2CA, PPP2R5A, PPRC1, PPTC7, PRAG1, PRDM9, PRDX6, PRELID1, PRKAA2, PRKACA, PRKCB, PRKDC, PRKRA, PRMT1, PROKR2, PRPF38B, PRPF4, PRPF40A, PRPS1, PRPS2, PRR14L, PRSS48, PRTG, PSIP1, PSME3IP1, PSPH, PTAR1, PTBP1, PTEN, PTER, PTGER2, PTGER4, PTHLH, PTN, PTPN1, PTPN12, PTPN13, PTPRA, PUS7, PWWP2A, PXYLP1, PYGL, QRICH1, R3HDM1, RAB11FIP1, RAB11FIP5, RAB14, RAB1A, RAB22A, RAB24, RAB28, RAB2A, RAB33B, RAB3A, RAB3B, RAB3GAP2, RAB44, RAB5B, RAB6A, RAD17, RAD21L1, RAD51, RAF1, RALA, RALGAPA1, RALGPS1, RANBP10, RANGRF, RAP1B, RAP2C, RASEF, RBBP4, RBBP6, RBBP7, RBFA, RBIS, RBM14, RBM20, RBM26, RBM4, RBM42, RBMXL2, RBPJ, RC3H1, RC3H2, RCL1, RCOR1, RCSD1, RDM1, RECK, RECQL, REEP3, RELCH, REPS1, REST, REV1, RFC5, RFK, RFX2, RGMB, RGS7BP, RGS9BP, RHBDF2, RHEB, RHOC, RHPN1, RIC1, RICTOR, RILPL2, RIOK1, RIOK3, RNASEH2B, RNASET2, RNF103, RNF13, RNF130, RNF139, RNF145, RNF217, RNF41, ROMO1, RPAP2, RPGRIP1L, RPIA, RPL11, RPL13A, RPL15, RPS11, RPS15A, RPS19, RPS25, RPS6KA2, RPS6KA5, RPUSD4, RRM2, RRM2B, RRP1B, RSF1, RSPH3, RSPRY1, RSRC2, RSU1, RTN1, RTTN, RUBCN, RUFY3, RUMY1, RUNDC1, RUVBL1, RWDD2A, RWDD3, RYR1, SALL1, SAMD13, SAMM50, SAP130, SAP30L, SARAF, SARNP, SATB2, SAXO6, SBDS, SBSPON, SCAF11, SCAI, SCAMP2, SCCPDH, SCIN, SCML1, SCO1, SCYL2, SDF2L1, SEC14L1, SEC24C, SEC31A, SEC63, SEL1L, SELENOF, SEMA3C, SEMA3D, SEMA4G, SEMA6D, SENP6, SEPTIN10, SERINC3, SERPINE2, SERPINI1, SETD1A, SETD7, SETX, SF3A2, SFT2D3, SFXN2, SGK3, SGMS2, SGO1, SH3GLB1, SHARPIN, SIGMAR1, SIM1, SIMC1, SIRAL1, SIRT1, SKIC2, SLAIN2, SLC15A4, SLC16A7, SLC1A2, SLC22A5, SLC24A2, SLC25A14, SLC25A16, SLC25A17, SLC25A2, SLC25A26, SLC25A28, SLC25A30, SLC25A4, SLC25A40, SLC25A46, SLC25A5, SLC25A6, SLC26A4, SLC2A8, SLC30A4, SLC30A6, SLC31A1, SLC33A1, SLC35A3, SLC35C1, SLC35F3, SLC35F5, SLC36A4, SLC44A1, SLC60A2, SLC66A2, SLC7A14, SLC7A7, SLC9A7, SLCO3A1, SLMAP, SMARCC2, SMARCE1, SMC2, SMC6, SMG1, SMIM7, SMPD3, SMYD5, SNAI3, SND1, SNTB2, SNX3, SNX5, SNX7, SOAT1, SOCS7, SOD1, SON, SOS2, SOX12, SOX30, SOX4, SOX5, SP1, SP3, SP4, SPAG4, SPAG9, SPAST, SPATA17, SPATA24, SPATA2L, SPATA6, SPCS2, SPCS3, SPDL1, SPIDR, SPINT2, SPOPL, SPTB, SPTY2D1, SQLE, SRBD1, SREK1, SRFBP1, SRM, SRP14, SRPRA, SRR, SRRM2, SRSF1, SRSF11, SRSF12, SRSF4, SRSF5, SSBP2, SSH2, SSR1, ST13, ST3GAL5, STAC, STAM2, STAT3, STBD1, STIP1, STK36, STK38L, STK4, STOM, STRAP, STRBP, STRIP2, STT3B, STX11, STX17, STX6, STXBP3, STXBP5L, STYX, SUB1, SUN2, SUN5, SUOX, SUZ12, SYAP1, SYBU, SYCE3, SYCP1, SYK, SYNJ1, SYNJ2, SYNRG, TADA1, TADA2B, TAF9, TARS3, TASOR, TBC1D10A, TBCA, TCAF1, TCEA1, TCF3, TCF7L1, TCP11L1, TDRD9, TECR, TENT4B, TENT5B, TERB2, TEX10, TEX30, TEX9, TFB1M, TGFBR1, TGIF2, THAP1, THAP8, THBD, THNSL2, TIA1, TIAL1, TICAM2, TIFA, TIMM10, TIMM21, TIMM44, TIMMDC1, TINF2, TIPIN, TJP2, TM2D3, TMED7, TMEFF2, TMEM131, TMEM161B, TMEM165, TMEM170A, TMEM170B, TMEM175, TMEM184C, TMEM192, TMEM198, TMEM205, TMEM229A, TMEM237, TMEM263, TMEM265, TMEM38A, TMEM39B, TMEM40, TMEM41B, TMEM43, TMEM44, TMEM45A, TMEM45B, TMEM59, TMEM60, TMEM8B, TMEM9, TMEM9B, TMPO, TMSB4X, TMTC2, TMUB2, TNFRSF12A, TNFRSF21, TNFSF10, TNKS, TNPO1, TNPO3, TNS3, TOB1, TOM1L1, TOM1L2, TOMM40, TOMM70, TOPAZ1, TOR1AIP1, TOR1B, TOX, TP53INP2, TPD52, TPD52L3, TPGS2, TPRA1, TPRG1L, TPT1, TRA2A, TRAF2, TRANK1, TRAPPC1, TRAPPC2, TRAPPC4, TRAPPC5, TRHDE, TRIM15, TRIM24, TRIM35, TRIM37, TRIM41, TRIQK, TRMT61B, TRNT1, TRPC6, TSC22D1, TSHR, TSLIG1, TSN, TSNAX, TSPAN12, TSPAN13, TSPAN3, TSPAN33, TSPAN5, TSTD2, TTC14, TTC17, TTC19, TTC23, TTC27, TTC33, TTC39B, TTC9B, TTF2, TTK, TUBE1, TULP3, TUSC1, TUT4, TVP23B, TXNDC11, TXNDC12, TXNL4A, TXNL4B, TYSND1, TYW1, UACA, UAP1, UBA2, UBA6, UBAP2, UBE2D3, UBE2E3, UBE2H, UBE2T, UBE2W, UBFD1, UBP1, UBR3, UBR7, UBTD2, UCP1, UGDH, UGP2, UNC13B, UNC50, UNC5D, UPF3B, URGCP, URI1, USO1, USP1, USP15, USP20, USP25, USP33, UTP14A, UTP15, UTP3, VAC14, VAMP4, VBP1, VCL, VDAC2, VDAC3, VKORC1L1, VMA21, VMAC, VPS13B, VPS13C, VPS18, VPS26A, VPS26C, VPS37A, VPS53, VPS54, VRK1, VSX2, VTA1, WBP1L, WBP2NL, WDFY2, WDR26, WDR43, WDR44, WDR48, WDR53, WDR54, WDR59, WDR73, WDR89, WEE1, WIPF2, WIPI1, WTAP, WWTR1, XPC, XPNPEP3, XPR1, XRCC3, XRCC6, XRRA1, XTBD1, YAE1, YAF2, YAP1, YARS1, YEATS2, YME1L1, YPEL2, YPEL5, YTHDF3, ZBED8, ZBTB1, ZBTB25, ZBTB3, ZBTB45, ZBTB49, ZC3H15, ZC3H18, ZCCHC10, ZCCHC2, ZCCHC8, ZCCHC9, ZCRB1, ZCWPW1, ZDHHC13, ZDHHC17, ZDHHC9, ZFAND3, ZFAND5, ZFP57, ZFX, ZFYVE16, ZFYVE21, ZHX1, ZHX3, ZIM2, ZKSCAN2, ZMPSTE24, ZMYM4, ZMYM5, ZNF132, ZNF174, ZNF24, ZNF277, ZNF292, ZNF322, ZNF397, ZNF436, ZNF438, ZNF471, ZNF574, ZNF622, ZNF706, ZNF746, ZNF800, ZNRF2, ZPBP, ZRANB2, ZSWIM2, ZSWIM3, ZSWIM7, ZUP1, ZYG11A, ZYG11B

Column: 41467_2020_18508_MOESM11_ESM.xlsx-2cell_KLF-Unnamed_2
Caption: they translocate into the nucleus at the early 1-cell stage in mice39 and the 4-to-**8**  Supplementary Data 8
Genes (1835): AADACL4, AAMP, AASDHPPT, ABCA5, ABCD4, ABCF1, ABHD11, ABHD17B, ABHD18, ABHD2, ABHD8, ABITRAM, ABRAXAS1, ACADSB, ACAP2, ACAT2, ACBD3, ACBD6, ACBD7, ACIN1, ACOT7, ACSL1, ACSS2, ACTL6A, ACTR1B, ACTR3, ACVR2A, ACYP2, ADAMTS17, ADGRA3, ADGRG6, ADISSP, ADK, ADNP2, ADPRM, ADRB2, ADSS2, AEBP2, AFF1, AFG1L, AFG2B, AGBL3, AGGF1, AGPAT5, AGRN, AHCYL2, AK6, AKAP1, AKAP11, AKIRIN1, AKR1B1, AKTIP, ALAD, ALDH16A1, ALDH1A2, ALDH2, ALDH9A1, ALG5, ALKBH6, AMACR, AMIGO2, AMMECR1L, AMPD2, ANKMY1, ANKRA2, ANKRD11, ANKRD13C, ANKRD27, ANKRD33, ANKRD50, ANP32B, ANTXR1, ANXA4, AP1AR, AP1B1, AP1S1, AP1S3, AP2A1, AP3D1, AP3M1, AP5M1, AP5S1, APBA1, APEH, APH1A, APH1B, API5, APIP, APLP2, APOO, ARF3, ARF6, ARG2, ARHGAP26, ARHGEF10, ARID4A, ARID4B, ARL17A, ARL17B, ARL4A, ARL6, ARL6IP6, ARMC5, ARMC9, ARSB, ARSK, ASAH1, ASB1, ASCC2, ASF1B, ASNS, ASPM, ASPRV1, ATAD1, ATAD2B, ATG10, ATG13, ATL3, ATOH7, ATOSA, ATP10D, ATP5F1C, ATP5MJ, ATP6AP2, ATP6V0D1, ATP6V1B2, ATP6V1E1, ATXN7, AVPI1, AZI2, B3GALT9, BABAM2, BAG2, BAG4, BAMBI, BAZ1B, BBLN, BBS10, BBS4, BCAS3, BCKDHA, BCL2L13, BCLAF1, BDNF, BEX3, BHLHE40, BICC1, BICDL1, BIRC6, BLMH, BLOC1S4, BLZF1, BMAL1, BMP6, BNIP3L, BORCS5, BPHL, BRAF, BRAT1, BRCA1, BRD7, BRIP1, BRPF1, BSDC1, BST1, BTBD10, BTF3L4, BUB1, BYSL, C10orf143, C10orf88, C11orf24, C11orf91, C14orf119, C1GALT1, C1QBP, C1QL1, C1QL2, C1orf50, C2CD3, C2orf81, C3orf80, C4orf36, C6orf120, C6orf132, C6orf62, C7orf25, C7orf57, C8orf33, C8orf34, C8orf44-SGK3, C9orf43, C9orf72, C9orf78, C9orf85, CA2, CA5B, CACNA1G, CACNA2D3, CACNG3, CACTIN, CADPS, CALCOCO2, CALCR, CAMK2A, CANX, CAP1, CAPRIN2, CAPZA2, CARMIL1, CARTPT, CASR, CAVIN2, CBFA2T2, CBLB, CBLN4, CBX5, CBX8, CCAR2, CCDC107, CCDC134, CCDC146, CCDC159, CCDC28A, CCDC32, CCDC34, CCDC61, CCDC63, CCDC71L, CCDC82, CCDC83, CCM2, CCN3, CCNA1, CCNA2, CCNE2, CCNG1, CCNH, CCNT2, CCNYL1, CCP110, CCSER2, CCT2, CD2AP, CD46, CD47, CD55, CD58, CDC14A, CDC14B, CDC14C, CDC20B, CDC23, CDC26, CDC37, CDC42SE2, CDC6, CDCA7L, CDCP1, CDIP1, CDK13, CDK5RAP3, CDK9, CDKL5, CDKN2AIP, CDNF, CDO1, CDPF1, CDS1, CDV3, CELF1, CELF6, CENPF, CENPN, CENPQ, CENPU, CEP126, CEP19, CEP55, CEP95, CEPT1, CETN2, CETN3, CFAP161, CFAP20, CFAP300, CFAP69, CFL1, CGRRF1, CHCHD4, CHD8, CHMP3, CHP1, CHPF, CHTOP, CHURC1-FNTB, CIB1, CIP2A, CIST1, CITED4, CKAP2, CKS2, CLDN1, CLDN6, CLDND1, CLIP4, CLK4, CLOCK, CLP1, CLPX, CLSPN, CMC2, CMYA5, CNNM2, CNOT10, CNOT11, CNOT3, CNOT4, CNOT6, CNOT6L, CNOT7, CNPY1, CNTLN, CNTN3, CNTRL, CNTROB, COA1, COA4, COA5, COA7, COBLL1, COG2, COL4A3, COPG2, COPS8, COQ10B, COQ6, CORO1C, COX7A2, COX8A, CPD, CPEB4, CRBN, CREBRF, CREBZF, CRELD1, CROT, CRY1, CRYBG1, CSE1L, CSNK1G2, CSNK1G3, CTAGE1, CTAGE15, CTAGE6, CTAGE9, CTCFL, CTNNA1, CTR9, CTTNBP2NL, CTU2, CUL3, CWC15, CXorf49, CXorf49B, CXorf58, CYB5A, CYBRD1, CYLD, CYP20A1, CYP2U1, CYP46A1, CYP7B1, DACT1, DAPK3, DBF4, DBN1, DCAF1, DCAF11, DCAF15, DCAF17, DCAF4, DCAF4L2, DCAF7, DCAKD, DCBLD1, DCP2, DCUN1D4, DCUN1D5, DDHD2, DDOST, DDX5, DDX50, DEFB130A, DEFB130B, DENND1B, DEPTOR, DERA, DERL1, DESI1, DESI2, DEXI, DGKI, DHFR, DHFR2, DHRS11, DHX38, DIRAS2, DIS3, DIS3L, DISP1, DLC1, DLD, DMAC2, DMAC2L, DMC1, DMRTC2, DMTN, DMWD, DNAH9, DNAI4, DNAJB11, DNAJC10, DNAJC28, DNAJC3, DNAJC5, DNAJC6, DNAL4, DNM3, DOCK4, DOCK7, DOP1A, DORIP1, DPH3, DPM1, DRAM2, DRC3, DSC1, DSTN, DUOX1, DUOXA1, DUSP10, DUSP14, DUSP23, DUSP6, DYNC2I1, DYNLL1, DYNLT2B, DYNLT3, DYRK3, DZANK1, DZIP1L, E2F3, E2F8, EBAG9, EBF1, ECD, EDARADD, EDEM3, EDNRA, EEA1, EED, EEF1B2, EEF1E1, EFCAB11, EFNA5, EFNB2, EFR3B, EFS, EHBP1, EI24, EIF1AX, EIF2A, EIF2AK1, EIF2AK4, EIF3A, EIF3J, EIF3M, EIF4B, EIF4EBP1, EIF4EBP2, ELAVL1, ELF2, ELK3, ELMO2, ELOVL2, ELP1, EMC2, ENOPH1, EPB41, EPB41L5, EPC1, EPHA1, EPHA7, EPM2AIP1, ERC2, ERCC8, ERGIC2, ERI1, ERICH5, ERO1B, ERRFI1, ESF1, ESRRA, ETAA1, ETF1, ETFRF1, ETNK1, ETV1, ETV5, EVI5L, EXO5, EXOC1, EXOC5, EXOC6B, EXOG, EXOSC5, EXOSC8, EZHIP, F8, FABP12, FADS3, FAHD2A, FAM114A2, FAM117A, FAM135A, FAM149B1, FAM161B, FAM169A, FAM171B, FAM174A, FAM174C, FAM177A1, FAM184A, FAM185A, FAM204A, FAM20B, FAM241A, FAM3C, FAM89A, FANCB, FANCM, FANK1, FAR1, FASN, FAT1, FBXL12, FBXL2, FBXL20, FBXL4, FBXO15, FBXO25, FBXO28, FBXO30, FBXO31, FBXO32, FBXO34, FBXO43, FBXO45, FBXW11, FBXW2, FBXW5, FCHSD2, FER, FEZ1, FGF22, FGGY, FH, FHIP1A, FHIP1B, FHIP2A, FIGN, FIS1, FKBP15, FKBP3, FLVCR1, FLYWCH1, FMN2, FMR1NB, FN1, FNBP1L, FNIP1, FNTB, FOXB1, FOXD4, FOXD4L1, FOXD4L3, FOXD4L4, FOXD4L5, FOXD4L6, FOXO6, FOXRED1, FPGT, FRMD5, FSD1L, FSTL4, FTO, FUCA1, FUNDC2, FXR2, FYTTD1, FZD7, FZR1, G3BP1, GAK, GANAB, GAR1, GARIN1B, GART, GAS2L3, GATAD2A, GCA, GCLM, GCSH, GDAP1, GDPD5, GDPGP1, GEMIN5, GEN1, GGNBP2, GGPS1, GHRHR, GIGYF2, GIN1, GINM1, GKAP1, GLCE, GLIS1, GLMN, GLRX5, GLS2, GLTP, GMPR2, GMPS, GNG4, GNL2, GNPNAT1, GNPTAB, GNS, GOLGA5, GOLIM4, GON7, GOT1, GPATCH11, GPATCH2, GPR158, GPR173, GPRC5C, GPX4, GRAMD1B, GRB14, GRHL1, GRIA2, GRIK1, GRK6, GSS, GSTK1, GTF2A1, GTF2E2, GTPBP1, GTPBP6, H2AZ2, H3-3A, HACE1, HACL2, HADH, HAPSTR1, HARBI1, HBP1, HBS1L, HCCS, HDAC1, HDAC2, HDGFL1, HDIP1, HEATR5B, HECTD1, HENMT1, HERC2, HERPUD2, HEY2, HGH1, HIC1, HINT2, HLF, HLX, HMGB2, HMGCL, HMGCS1, HMOX2, HNRNPA0, HNRNPA1, HNRNPA3, HNRNPDL, HNRNPH3, HNRNPK, HNRNPL, HNRNPLL, HOOK1, HOOK2, HOXB13, HOXD8, HPCAL4, HPS3, HS2ST1, HS3ST3B1, HSD17B12, HSD17B14, HSF2, HSF2BP, HSPA1A, HSPA1B, HSPA1L, HSPA2, HSPA8, HSPE1-MOB4, HTATIP2, IBA57, ID1, IDH3A, IFT25, IFT38, IFT57, IGF1R, IGF2BP1, IKZF5, IL15, IL17RB, IL21R, IL36R, IL6ST, ILRUN, INA, ING1, ING3, INPP1, INSIG1, INSM2, INTS13, INTS14, INTS3, INTS6, IPO11, IPO5, IPO7, IQUB, IRAK2, IRX5, IRX6, ISCA1, ISG20L2, ITFG2, ITGAV, ITPRID2, IZUMO4, JAG1, JAKMIP2, JARID2, JKAMP, JMJD1C, JPT2, JRKL, JUN, KANSL1, KANSL1L, KANSL2, KAT6B, KATNBL1, KCMF1, KCNA6, KCNC3, KCNG3, KCNH5, KCNIP4, KCNK1, KCNK2, KCNK5, KCNMB3, KCNN2, KCNT2, KCTD21, KCTD6, KCTD8, KDF1, KDM5A, KGD4, KHDRBS2, KHSRP, KIAA1671, KICS2, KIDINS220, KIF18A, KIF18B, KIF20B, KIF2B, KIF5A, KIF5C, KIF6, KIFAP3, KIN, KIT, KLF16, KLHL12, KLHL2, KLHL42, KLHL8, KLRG2, KMT5A, KMT5C, KPNA2, KPNA3, KPNA5, KRTCAP3, L2HGDH, L3HYPDH, L3MBTL1, LANCL2, LAPTM4A, LCA5, LDAF1, LEMD3, LEO1, LGR4, LHFPL5, LIMK2, LINGO1, LIPA, LIPI, LIPT1, LMAN1, LMBR1L, LMBRD1, LMCD1, LNP1, LNX2, LOC101059915, LOC730098, LPAR2, LRATD1, LRATD2, LRBA, LRFN2, LRIF1, LRP6, LRRC28, LRRC40, LRRC42, LRRIQ3, LSM1, LSM11, LTN1, LUC7L3, LY6G6D, LYAR, LYPD4, LZTFL1, MACO1, MACROD2, MAD1L1, MAD2L1, MAF1, MAFG, MAGI3, MAK, MAP2K1, MAP3K13, MAP3K21, MAP3K3, MAP3K7, MAP3K9, MAP6, MAPK6, MAPK8, MAPK9, MAPKAP1, MAPRE1, MAPRE2, MARCHF3, MARCHF6, MARCHF7, MAST3, MASTL, MAT2A, MBD1, MBD2, MCCC1, MCEE, MCL1, MCM6, MCPH1, MCTP2, MECR, MED1, MED13L, MED20, MED26, MED30, MEGF9, MEIOB, MEN1, MEPCE, MERTK, METAP2, METTL13, METTL14, METTL15, METTL22, METTL25B, METTL8, MEX3B, MFSD8, MGME1, MGST3, MIA2, MIB1, MICU3, MIER1, MIIP, MINDY2, MINDY3, MKLN1, MLLT11, MLYCD, MMAB, MME, MMS22L, MOB1A, MOB3B, MOB4, MOCS3, MOG, MON2, MORC3, MORN2, MOSMO, MOSPD1, MOSPD2, MOV10L1, MPHOSPH10, MPHOSPH6, MPHOSPH9, MPZL2, MROH1, MRPL13, MRPL34, MRPL39, MRPL41, MRPS17, MRPS21, MRPS24, MRPS26, MRPS6, MRPS9, MSANTD4, MSH6, MSRB1, MSTO1, MTA3, MTBP, MTFR1, MTFR1L, MTFR2, MTHFD2L, MTMR3, MTOR, MTPN, MTRES1, MTRF1L, MUL1, MUS81, MUTYH, MVK, MXD1, MYADM, MYBL1, MYH10, MYH9, MYLIP, MYO10, MYO1D, MYRIP, N4BP2L2, NAA35, NABP1, NABP2, NADK2, NAF1, NANOG, NANOGP8, NANP, NASP, NBEA, NBR1, NCAPG, NCBP1, NCBP3, NCDN, NCKAP1, NDUFA11, NDUFAF2, NDUFAF4, NDUFAF5, NDUFAF6, NDUFB2, NDUFC1, NDUFS1, NDUFS5, NDUFV3, NECAP1, NEDD8, NEK1, NEK2, NEK7, NEK9, NELFE, NEMP1, NEO1, NETO2, NFATC2IP, NFE2, NFS1, NFYA, NHLRC1, NHSL3, NIFK, NIPAL1, NIPBL, NKAP, NKIRAS1, NMBR, NME7, NOLC1, NOMO1, NOMO3, NOTCH2, NOVA1, NOVA2, NOX4, NOXRED1, NPAT, NPNT, NPTN, NQO2, NR0B1, NR6A1, NRBP1, NRDC, NRGN, NSDHL, NSMCE4A, NSUN6, NT5DC1, NTAQ1, NTNG1, NUAK2, NUCKS1, NUDC, NUDT15, NUDT16, NUDT3, NUFIP2, NUP107, NUP205, NUP43, NUP58, NUP98, NXT1, OARD1, OBI1, OCEL1, ODR4, OFD1, OGDH, OGG1, OLFML2B, OLIG1, ORC2, ORC4, ORC5, ORMDL1, ORMDL2, OSBP, OSBPL10, OSBPL11, OSBPL9, OSMR, OTUD1, OTULINL, OXCT1, P3H1, P4HA1, PAAF1, PACRG, PADI2, PAICS, PAIP1, PAIP2, PAIP2B, PAK1, PAK1IP1, PAK3, PANK2, PAPOLA, PAPOLG, PAPSS1, PAQR3, PARD6B, PARN, PAWR, PAX5, PBX3, PC, PCBP2, PCCA, PCDH9, PCF11, PCGF1, PCMT1, PCNA, PCNP, PCNT, PCNX2, PCSK2, PDCD10, PDCD6, PDE4A, PDHA1, PDHB, PDHX, PDIK1L, PDK3, PDLIM5, PDP1, PDS5A, PELI1, PELI2, PENK, PER1, PER3, PET117, PEX5, PGAM4, PGAP1, PGAP2, PGAP3, PGBD2, PGCKA1, PGM2, PGM3, PHC3, PHF21A, PHF6, PHKA2, PHLDA1, PHTF2, PHYH, PIAS2, PIBF1, PICALM, PIGB, PIGM, PIGN, PIH1D1, PIK3AP1, PIN1, PIP5K1C, PITPNB, PITX3, PIWIL4, PJVK, PKN2, PLEKHA1, PLEKHF2, PLEKHJ1, PLPP1, PM20D1, PM20D2, PMS1, PNMA1, PNPLA4, PNPLA7, POLA1, POLB, POLD1, POLD2, POLE3, POLI, POLR1D, POLR2D, POLR3E, POLR3F, POLR3H, POM121, POM121C, POMT2, POR, POU3F2, PPARD, PPAT, PPHLN1, PPIE, PPIP5K2, PPM1E, PPME1, PPP1R10, PPP1R16B, PPP1R3B, PPP2CA, PPP2R5A, PPRC1, PPTC7, PRAG1, PRDM7, PRDX6, PRELID1, PRKAA2, PRKACA, PRKCB, PRKDC, PRKRA, PRMT1, PROKR2, PRPF4, PRPF40A, PRPS1, PRPS2, PRR14L, PRSS48, PRTG, PSIP1, PSME3IP1, PSPH, PTAR1, PTBP1, PTER, PTGER2, PTGER4, PTGES3L, PTHLH, PTN, PTPN1, PTPN12, PTPN13, PTPRA, PUS7, PWWP2A, PXYLP1, PYGL, QRICH1, R3HDM1, RAB11FIP1, RAB11FIP5, RAB14, RAB1A, RAB22A, RAB24, RAB28, RAB2A, RAB33B, RAB3A, RAB3B, RAB3GAP2, RAB44, RAB5B, RAB6A, RAD17, RAD21L1, RAD51, RAET1G, RAET1L, RAF1, RALA, RALGAPA1, RALGPS1, RANBP10, RANGRF, RAP1B, RAP2C, RASEF, RBBP4, RBBP6, RBBP7, RBFA, RBIS, RBM14, RBM20, RBM26, RBM4, RBM42, RBMXL2, RBMXL3, RBPJ, RC3H1, RC3H2, RCOR1, RCSD1, RDM1, RECK, RECQL, REEP3, RELCH, REPS1, REST, REV1, RFC5, RFK, RFX2, RGMB, RGS2, RGS7BP, RGS9BP, RHBDF2, RHEB, RHOC, RHPN1, RICTOR, RILPL2, RIOK1, RIOK3, RNASEH2B, RNASET2, RNF103, RNF103-CHMP3, RNF13, RNF130, RNF139, RNF145, RNF213, RNF217, RNF41, ROMO1, RPAP2, RPGRIP1L, RPIA, RPL11, RPL15, RPS11, RPS6KA2, RPS6KA5, RPUSD4, RRM2, RRM2B, RRP1B, RSF1, RSPH3, RSPRY1, RSRC2, RSU1, RTN1, RTTN, RUBCN, RUFY3, RUMY1, RUMY2, RUMY3, RUMY4, RUNDC1, RUVBL1, RWDD2A, RWDD3, RYR1, SALL1, SAMD13, SAMM50, SAP130, SAP30L, SARAF, SATB2, SAXO6, SBDS, SBSPON, SCAF11, SCAI, SCAMP2, SCCPDH, SCIN, SCO1, SCYL2, SDF2L1, SEC14L1, SEC31A, SEC63, SEL1L, SELENOF, SEMA3C, SEMA3D, SEMA4G, SEMA6D, SENP6, SEPTIN10, SERINC3, SERPINE2, SERPINI1, SETD1A, SETD7, SETX, SF3A2, SFT2D3, SFXN2, SGK3, SGMS2, SGO1, SH3GLB1, SHARPIN, SIGMAR1, SIM1, SIMC1, SIRAL1, SIRT1, SKIC2, SLAIN2, SLC15A4, SLC16A7, SLC1A2, SLC24A2, SLC25A14, SLC25A16, SLC25A17, SLC25A2, SLC25A26, SLC25A28, SLC25A30, SLC25A4, SLC25A40, SLC25A46, SLC25A5, SLC26A4, SLC2A8, SLC30A4, SLC30A6, SLC31A1, SLC33A1, SLC35A3, SLC35C1, SLC35F3, SLC35F5, SLC36A4, SLC44A1, SLC60A2, SLC66A2, SLC7A14, SLC7A7, SLC9A7, SLCO3A1, SLMAP, SMARCC2, SMARCE1, SMC2, SMC6, SMG1, SMIM7, SMPD3, SMYD5, SNAI3, SND1, SNTB2, SNX3, SNX5, SNX7, SOAT1, SOCS7, SOD1, SON, SOS2, SOX12, SOX30, SOX4, SOX5, SP1, SP140, SP3, SP4, SPAG1, SPAG16, SPAG4, SPAG9, SPAST, SPATA13, SPATA17, SPATA24, SPATA2L, SPATA6, SPCS2, SPCS3, SPDL1, SPIDR, SPINT2, SPOPL, SPTB, SPTY2D1, SQLE, SRBD1, SREK1, SRFBP1, SRM, SRP14, SRPRA, SRR, SRRM2, SRSF1, SRSF11, SRSF12, SRSF4, SRSF5, SSBP2, SSH2, SSR1, ST13, ST3GAL5, STAC, STAM2, STAT3, STBD1, STIP1, STK36, STK38L, STK4, STOM, STRAP, STRBP, STRIP2, STT3B, STX11, STX17, STX6, STXBP3, STXBP5L, STYX, SUB1, SUN2, SUN5, SUOX, SUZ12, SVIP, SYAP1, SYBU, SYCE3, SYCP1, SYK, SYNJ1, SYNJ2, SYNRG, TADA1, TADA2B, TAF9, TARS3, TASOR, TATDN2, TBC1D10A, TBCA, TCAF1, TCEA1, TCEAL2, TCEAL4, TCF3, TCF7L1, TCP11L1, TDRD9, TECR, TENT4B, TENT5B, TERB2, TEX10, TEX19, TEX30, TEX9, TFB1M, TGFBR1, TGIF2, THAP1, THAP8, THBD, THNSL2, TIA1, TIAL1, TIFA, TIMM10, TIMM21, TIMM44, TIMMDC1, TINF2, TIPIN, TJP2, TM2D3, TMED7, TMED7-TICAM2, TMEFF2, TMEM131, TMEM161B, TMEM165, TMEM170B, TMEM175, TMEM184C, TMEM192, TMEM198, TMEM205, TMEM229A, TMEM237, TMEM263, TMEM38A, TMEM39B, TMEM40, TMEM41B, TMEM43, TMEM44, TMEM45A, TMEM45B, TMEM59, TMEM60, TMEM8B, TMEM9, TMEM9B, TMPO, TMTC2, TMUB2, TNFRSF12A, TNFRSF21, TNFSF10, TNKS, TNPO1, TNPO3, TNS3, TOB1, TOM1L1, TOM1L2, TOMM40, TOMM70, TOPAZ1, TOR1AIP1, TOR1B, TOX, TP53INP2, TPD52, TPGS2, TPRA1, TPRG1L, TRA2A, TRAF2, TRANK1, TRAPPC1, TRAPPC2B, TRAPPC4, TRAPPC5, TRHDE, TRIM15, TRIM24, TRIM35, TRIM37, TRIM41, TRIQK, TRMT61B, TRNT1, TRPC6, TSC22D1, TSHR, TSLIG1, TSN, TSPAN12, TSPAN13, TSPAN3, TSPAN33, TSPAN5, TSTD2, TTC14, TTC17, TTC19, TTC23, TTC27, TTC33, TTC39B, TTC9B, TTF2, TTK, TUBE1, TULP3, TUSC1, TUT4, TVP23C, TXNDC11, TXNDC12, TXNL4A, TXNL4B, TYMS, TYSND1, TYW1, TYW1B, UACA, UAP1, UBA2, UBA6, UBAP2, UBE2D3, UBE2E3, UBE2H, UBE2T, UBE2W, UBFD1, UBP1, UBR3, UBR7, UBTD2, UCP1, UGDH, UGP2, ULBP1, ULBP2, ULBP3, UNC13B, UNC50, UNC5D, UPF3B, URGCP, URI1, USO1, USP1, USP15, USP20, USP25, USP33, UTP14A, UTP14C, UTP15, UTP3, VAC14, VAMP4, VBP1, VCL, VDAC2, VDAC3, VKORC1L1, VMA21, VMAC, VPS13A, VPS13B, VPS13C, VPS18, VPS26A, VPS26C, VPS37A, VPS53, VPS54, VRK1, VSX2, VTA1, WBP1L, WBP2NL, WDFY2, WDR26, WDR36, WDR43, WDR44, WDR48, WDR53, WDR54, WDR59, WDR73, WDR89, WEE1, WFDC6, WIPF2, WIPI1, WTAP, WWTR1, XPC, XPNPEP3, XPR1, XRCC3, XRCC6, XRRA1, XTBD1, YAE1, YAF2, YAP1, YARS1, YEATS2, YME1L1, YPEL2, YTHDF3, YY2, ZBED8, ZBTB1, ZBTB25, ZBTB3, ZBTB45, ZBTB49, ZC3H15, ZC3H18, ZCCHC10, ZCCHC2, ZCCHC8, ZCCHC9, ZCRB1, ZCWPW1, ZDHHC13, ZDHHC17, ZDHHC9, ZFAND3, ZFAND5, ZFP57, ZFP91, ZFX, ZFY, ZFYVE16, ZFYVE21, ZHX1, ZHX3, ZKSCAN2, ZMPSTE24, ZMYM4, ZMYM5, ZNF132, ZNF174, ZNF24, ZNF277, ZNF292, ZNF322, ZNF436, ZNF438, ZNF471, ZNF574, ZNF622, ZNF706, ZNF746, ZNF768, ZNF800, ZNF835, ZNRF2, ZPBP, ZRANB2, ZSWIM2, ZSWIM3, ZSWIM7, ZUP1, ZYG11A, ZYG11B
